Paper: PMC12262092
Gene lists read by software from the paper's tables and supplementary files (Rummagene). Names were converted to human gene symbols, whatever the organism studied; row order is not kept.

Column: jir-18-9055.nxml-Table_1-PTM
Genes (13): ALKBH5, FTO, HDAC1, HDAC4, HDAC5, HDAC6, IGF2BP3, MDM2, METTL14, METTL3, SIRT1, USP2, WTAP
